Source: Rummagene, which extracts columns of genes from supplementary tables. Genes are given as human symbols even where the study used another organism, and not in the table's order.

Genes (7): PLOD1, CRH, TBXT, POMC, BRD2, TRH, GHRH
Column: arh-22-3-170.nxml--Abbreviation
Caption: system that plays an essential role in the body’s response to stressful events (see **table**)  Hormone Systems Affected by Maternal Alcohol Consumption and Their ComponentsCRHACTHGnRHLHFSHTRHTSHT4T3GHRHSSGHIGF-1, IGF-2

Paper: PMC6761898
